Gene lists read by software from the paper's tables and supplementary files (Rummagene). Names were converted to human gene symbols, whatever the organism studied; row order is not kept.

Genes (6): DNM1L FIS1 MFN1 MFN2 MRC1 OPA1
Column: mmc1.docx-1-Gene

Paper: PMC12681522
